Source: Rummagene, which extracts columns of genes from supplementary tables. Genes are given as human symbols even where the study used another organism, and not in the table's order.

Genes (8): CNOT1 CNOT10 CNOT2 CNOT3 CNOT6L CNOT7 FHL2 PRMT3
Column: e02034-17.nxml--Protein
Caption: was analyzed by mass spectrometry. Results from a representative coimmunoprecipitation experiment are presented in **Table 1**  Proteins identified by mass spectrometric analysis after coimmunoprecipitation with Tab182 antibodyaTab182CNOT1CNOT3CNOT7CNOT2CNOT6LCNOT10C2orf29 (CNOT11)RCD1 (CNOT9)PRMT3FHL2

Paper: PMC5974482
